Paper: PMC10546623
Gene lists read by software from the paper's tables and supplementary files (Rummagene). Names were converted to human gene symbols, whatever the organism studied; row order is not kept.

Column: 13104_2023_6491_MOESM1_ESM.xlsx-Supplementary_Table_2-Unnamed_1
Caption: study. The age of the patients ranged between 68 and 92 years (average age 8**1**)  Additional file 1: Table S1. Clinical features of the patients included in the study. Table S2. Genes included in the On-Demand panel, number of amplicons, number of bases and coverage. Genes are grouped by functional category. Table S3. Genes included in the Spike-in panel, number of amplicons, number of bases and coverage. Genes are grouped by functional category. Table S4. Characteristics of all variants found in the study
Genes (72): HSPA8, PLG, F13A1, ABCA1, FN1, BACE1, APOA2, BGN, SERPINF2, APOH, GSN, SERPINA4, SERPINA1, IGFALS, SERPING1, HSPG2, FGB, GZMB, LYZ, ECM1, PSEN2, F13B, CTSD, FGA, TIMP2, A2M, PSEN1, APP, HP, SERPINH1, F5, APOC2, MMP9, MMP2, HSPB1, APOA1, APOD, APOE, PLAU, APOC3, B2M, RBP4, MAP2K1, HSPA5, SERPINE1, MAP2K2, XBP1, ANG, CLU, CALR, PON1, SERPINA7, HSP90AA1, VCAM1, GLS, SPARC, PRG4, TF, SAA1, CP, SERPINB2, LCN2, EIF2AK3, F2, HSP90B1, ITIH1, SERPINA3, TIMP1, PLAT, IGFBP3, GC, CST3

Column: 13104_2023_6491_MOESM1_ESM.xlsx-Supplementary_Table_3-Unnamed_1
Genes (12): SAA4, HPX, C4A, FKBP2, ERP29, AHSA1, CTSE, DNAJC7, BACE2, APCS, PFDN1, VBP1

Column: 13104_2023_6491_MOESM1_ESM.xlsx-Supplementary_Table_4-Unnamed_1
Genes (40): F5, IGFALS, SERPINB2, A2M, FGB, HPX, PLAT, HSPB1, PSEN1, SERPINA1, APP, PLG, F2, MMP9, HSPG2, MAP2K1, GSN, MMP2, F13A1, PSEN2, HSP90AA1, CP, APOC3, ECM1, SPARC, APOD, CLU, FGA, ERP29, GC, SERPINA3, TF, ITIH1, SERPINA4, BGN, FN1, GZMB, LCN2, ABCA1, APCS

Column: 13104_2023_Article_6491.nxml--Functional_category
Caption: After applying the filtering criteria, 72 genetic variants were detected (Additional file **1**)  Characteristics of variants of uncertain significance found in the studyAltered expression patterns in ATTR amyloidosisCPAltered in other amyloidotic diseasesAPPGCChaperonesFGAFGBECM componentsFN1HSPG2MMP9ProteolysisPLATPSEN2
Genes (10): PLAT, FGA, MMP9, HSPG2, CP, GC, APP, PSEN2, FN1, FGB
